Gene lists read by software from the paper's tables and supplementary files (Rummagene). Names were converted to human gene symbols, whatever the organism studied; row order is not kept.

Genes (9): SCD GPX4 ATF4 ERN1 FOXA1 PNPLA3 FOXA2 FADS2 ACTB
Column: jciinsight-10-193805-s057.pdf-4-Target_gene

Genes (12): ACOX1 ABCD3 TERF1 HSPA5 SOX17 ACAA1 DDIT3 GPX4 GAPDH ACSL4 ATF6 TFRC
Column: jciinsight-10-193805-s057.pdf-5-Target_protein

Genes (135): IDH1 GCLC AOC2 GSTK1 MGST2 ADH1A IDH2 ALDH7A1 GPX4 ECI1 MPST ALDH9A1 ECHS1 APIP GLYCTK LDHA ECI2 CBS ACAA1 ADH5 BHMT KYAT3 AMD1 MAT2A BPGM CYP7A1 GSR SDSL GPX3 SMS CKB GOT1 ACSL5 ACAT2 CPT1A RRM2B ALAS1 NAT8 ACSL1 PYCR2 ACSL3 LAP3 AKR1D1 PSPH OPLAH ENOPH1 MAT1A BAAT ALDH18A1 SMOX GGT7 LDHB ADH1C SCP2 CDO1 DNMT1 DMGDH ACADL ALDH4A1 ADH1B ACSL4 CPT1B NOS3 BCAT2 AOC1 GAMT ACOX2 ACAT1 LDHC PNPLA3 CPT2 PYCR1 ADH4 CYP39A1 MAT2B GGT5 GPX1 CYP7B1 ADH6 MTAP MDH2 GCLM MAOB CYP2U1 GSTM1 RRM2 ADI1 PGD GSTA2 GSTM4 PIPOX PRODH SHMT1 DNMT3B ALDH1B1 SLC27A5 GSTM3 SARDH CNDP1 GATM PSAT1 GSTM2 GRHPR CYP27A1 GPX7 HADH PRODH2 ACSL6 BCAT1 ALDH2 ACOX3 GCDH EHHADH MDH1 GSTT2B GNMT MTR TXNDC12 ACADSB GLDC SAT1 ODC1 DAO GSTA4 PHGDH P4HA1 SRM HSD17B4 CPT1C AGXT GSTA1 BHMT2 CHAC1 HADHB P4HA2
Column: jciinsight-10-193805-s059.xlsx-Figure_3-Figure_3A

Genes (45): SLC39A8 ATG5 IREB2 GPX4 TF SLC7A11 VDAC1 ATG7 MAP1LC3B PRKCA SLC40A1 CPT1B LPCAT3 DDIT3 PRNP SAT1 HSPB1 TFRC ACSL4 ACSF2 HSF1 SLC51A FTH1 PNPLA3 SLC3A2 HMOX1 CPT1A SLC11A2 KEAP1 SLC39A14 PCBP2 NFE2L2 CP ACADL CPT1C CPT2 CYBB STEAP3 PCBP1 VDAC2 FTL CYP7A1 CS HSPA5 NCOA4
Column: jciinsight-10-193805-s059.xlsx-Supplementary_Figure_5-Supplementary_Figure_5B

Paper: PMC12890524
